Paper: PMC5608734
Source: Rummagene, which extracts columns of genes from supplementary tables. Genes are given as human symbols even where the study used another organism, and not in the table's order.

Column: 41598_2017_12459_MOESM4_ESM.xls-Hoja1-Unnamed_2
Caption: fertilization (dpf), before significant differences in growth rate between males and females occured50. The **3**  Supplementary Dataset 3
Genes (6): F3 F8 F2 ATP5PF F5 F7
